Paper: PMC2742723
Gene lists read by software from the paper's tables and supplementary files (Rummagene). Names were converted to human gene symbols, whatever the organism studied; row order is not kept.

Column: ahc-42-95.nxml--Transcription_Factor
Caption: these hormones is known to be carried out by transcription factors and co-factors (Fig. **1**)  Pituitary related transcription factors in developmentPTX1PROP1FOXL2EGR1NEUROD1TPITPIT1GATA2SF1ERαGHRH-R
Genes (7): SF1, EGR1, GATA2, NEUROD1, TBX19, FOXL2, PROP1
